Paper: PMC8549346
Gene lists read by software from the paper's tables and supplementary files (Rummagene). Names were converted to human gene symbols, whatever the organism studied; row order is not kept.

Column: 13287_2021_2608_MOESM14_ESM.xlsx-Pathways_in_scCM-Unnamed_4
Caption: pentose phosphate pathway, glycolysis, pyruvate metabolism, and TCA cycle (Fig. 2f and Additional file **14**)  Additional file 14: Table S1
Genes (173): A2M, ACLY, ACTA1, ACTA2, ACTB, ACTC1, ACTG1, ACTG2, ACTN1, ACTN4, ACTR2, ADSL, AK1, AK2, AK3, ALDOA, ALDOC, AP2A1, AP2A2, APP, ARF1, ARF3, ARPC1A, ARPC1B, ARPC2, ARPC5, ARPC5L, ATIC, CAPG, CAPN2, CAPNS1, CFL1, CFL2, CMPK1, COL1A1, COL1A2, COL3A1, COL6A1, COL6A2, CRK, CRKL, CRYZ, CS, DCTN1, DTYMK, DUT, DYNC1H1, DYNC1I2, DYNC1LI1, ENO1, ENO2, F2, FAF1, FLNA, FLNB, FN1, GAPDH, GART, GMPS, GPI, GSN, HK1, HSPA13, HSPA1A, HSPA1B, HSPA2, HSPA5, HSPA8, HSPA9, IMPDH2, LAMA4, LAMA5, LAMB2, LIMS1, LMNA, LMNB1, LMNB2, MAPK1, MDH2, ME1, MYH9, NME1, NME2, PAK2, PARP1, PEBP1, PFAS, PFKM, PFN1, PFN2, PGAM1, PGD, PGK1, PHGDH, PKM, PLAU, PLG, PPAT, PPP2CA, PPP2CB, PPP2R1A, PROCR, PSAT1, PSMA1, PSMA2, PSMA3, PSMA4, PSMA5, PSMA6, PSMA7, PSMB1, PSMB3, PSMB4, PSMB7, PSMC2, PSMC4, PSMC5, PSMD1, PSMD11, PSMD12, PSMD14, PSMD2, PSMD3, PSMD4, PSMD9, PSME2, PSME3, PSPH, PTPN11, RAC1, RAC3, RAP1B, RHOC, RPA3, RPIA, RRM1, SAE1, SERPINA1, SERPINC1, SERPINE1, SERPINF2, SFN, SHMT2, SNCA, STMN1, TALDO1, TFPI, TKT, TLN1, TP53I3, TPI1, TUBB, TUBB2A, TUBB2B, TUBB3, TUBB4B, TUBB6, UBA1, UBA2, UBE2K, UBE2L3, UBE2V2, UCHL1, UCHL5, VASP, VAT1, VCL, YWHAB, YWHAE, YWHAG, YWHAH, YWHAQ, YWHAZ

Column: 13287_2021_Article_2608.nxml--Gene
Caption: of mRNA using IScript™ Reverse Transcription Supermix (BioRad, USA), following the manufacturer’s instructions. qPCRs (**1**)  List of primers used in the study and their corresponding sequenceCCND1APCDD1Axin 2VEGFAPPIASLC2A1HIF1A
Genes (6): APCDD1, CCND1, HIF1A, PPIA, SLC2A1, VEGFA
